Gene lists read by software from the paper's tables and supplementary files (Rummagene). Names were converted to human gene symbols, whatever the organism studied; row order is not kept.

Genes (8): ALK, BRAF, EGFR, ERBB2, KRAS, MET, RET, ROS1
Column: DataSheet1.docx-0-Gene

Paper: PMC11461167
